Source: Rummagene, which extracts columns of genes from supplementary tables. Genes are given as human symbols even where the study used another organism, and not in the table's order.

Genes (10): HIF1A, HSP90AA1, MMP2, SRC, TNF, STAT1, APP, MMP9, EGFR, F2
Column: main.nxml-Table_2-Name

Genes (10): SRC, MMP9, ESR2, MMP2, APP, STAT1, HSP90AA1, HIF1A, TNF, EGFR
Column: main.nxml-Table_3-Name

Paper: PMC10873672
